Source: Rummagene, which extracts columns of genes from supplementary tables. Genes are given as human symbols even where the study used another organism, and not in the table's order.

Genes (9): ANGPTL4, CITED2, DDIT4, IRS2, ISG20, LHX9, PC, PYGB, TGFBI
Column: CAM4-10-8222.nxml--Gene; CAM4-10-8222.nxml--Ensemble_ID
Caption: Among the 386 GRGs, only **2**  Coefficients and multivariable Cox model results of each gene in 9‐GRG risk signatureENSG00000172183ENSG00000164442ENSG00000100994ENSG00000185950ENSG00000167772ENSG00000120708ENSG00000143355ENSG00000173599ENSG00000168209

Paper: PMC8607265
